Gene lists read by software from the paper's tables and supplementary files (Rummagene). Names were converted to human gene symbols, whatever the organism studied; row order is not kept.

Genes (6): EGFR CLDN18 ERBB2 MET CD274 MRC1
Column: mmc2.docx-0-Unnamed_0
Caption: Supplemental Table

Genes (12): CD8A MLH1 MET MSH2 ERBB2 CD68 EGFR NCAM1 CLDN18 CD274 MSH6 PMS2
Column: mmc2.docx-0-Unnamed_1
Caption: Supplemental Table

Genes (19): SMAD4 MYC RHOA BRCA2 PIK3CA CDK6 MET ARID1A STK11 ZNF217 TP53 KRAS FGFR2 ERBB2 CTNNB1 CDH1 NF1 EGFR CCNE1
Column: mmc2.docx-3-Genomic_alteration_a
Caption: Supplemental Table

Paper: PMC10024138
